Gene lists read by software from the paper's tables and supplementary files (Rummagene). Names were converted to human gene symbols, whatever the organism studied; row order is not kept.

Genes (18): IDI1 MVK LSS GAPDH SREBF2 DHCR7 MSMO1 PMVK HMGCS1 HMGCR MVD SC5D CYP51A1 NSDHL FDFT1 SQLE FDPS EHF
Column: 13578_2025_1435_MOESM3_ESM.docx-0-Gene

Genes (15): MVK EHF DHCR24 CYP51A1 SQLE FDFT1 LSS PMVK FDPS HMGCR DHCR7 MSMO1 HMGCS1 SC5D MVD
Column: 13578_2025_1435_MOESM3_ESM.docx-1-Gene

Paper: PMC12228219
